Paper: PMC9044631 (part 3 of 4)
Gene lists read by software from the paper's tables and supplementary files (Rummagene). Names were converted to human gene symbols, whatever the organism studied; row order is not kept.

Column: mmc7.xlsx-MD12_vs_MD-R-Gene_ID
Genes (522): SAP30L, TBP, LVRN, MGAT4D, WASHC2A, NSFL1C, PDIA3, PAPOLG, GNAI3, PSAPL1, SAXO1, SMIM35, UGGT1, IRGQ, CYP19A1, GTF2IRD2B, FKBP14, NUP54, PHETA2, WNT7A, CREB3L2, AGO1, UGT1A4, NET1, FTO, CBLB, DDAH2, B3GAT2, ZNF335, PTCH1, SEMA3G, DPP10, MBNL3, VPS13B, ZFYVE9, RGP1, TRDMT1, SLC10A1, ATR, COX10, DMPK, SUN2, DMRT2, SACK1F, CAMK4, RCAN1, RPL13A, BCL2L15, NUP93, TRPM3, HADH, MTURN, GAS2L3, BDH1, IQCF6, SPATS1, CPEB1, MAP2K1, QKI, FNDC3A, NME4, PPP2R2D, NCAPG, TECTB, EHF, MPIG6B, KCNB1, AGBL1, POGLUT3, ZNF385C, CUL5, CBLC, KLK12, SPATA2L, PGAP2, KIAA0586, KCNJ3, CYP4F22, SCOC, TTC6, GEMIN7, NR1D2, IFNA8, OTULINL, PLEKHG4B, SMAD9, KCNJ1, PPM1A, ROPN1, OR56A1, MYPN, SAP30BP, ITM2B, GZMB, LIPG, LY6E, DNAJA3, NRXN1, TMEM234, TRIB1, DDX46, HOMER2, ZW10, CYTH2, CFAP119, STON1, CHURC1, ABAT, CCDC30, ZFAND1, METAP1, MALT1, SCYL1, CELF1, FOXL1, PIGZ, AMN1, MRLN, TRAPPC11, TC2N, CDKL2, APH1B, GPATCH2L, SV2B, KLRD1, DPY19L2, USP13, APC, PARP11, SEC14L4, SGK2, RBMY1E, UQCC6, ITGB1BP1, ALG13, PLEKHA1, ITSN2, ZNF317, WT1, SLC1A2, PAX5, SH3PXD2B, GMIP, METTL15, ECHDC1, RORC, SMUG1, THUMPD1, RBMY1B, HILPDA, INHBE, TRPC4, PLA2G2D, PLAAT1, EIF4B, PAQR3, ANXA4, TMED7, STK38L, FAM167A, RBPMS2, ITPKC, BAAT, BLNK, NRXN3, LHFPL1, CNOT6L, GAN, IRF8, FUT3, RECQL5, THAP8, ARSB, NME6, MYO5B, BLOC1S6, SOCS6, MBD6, GLS2, VLDLR, IL2RA, CNBD2, GRAP, CRYGN, VTI1A, TRNAU1AP, SNX17, ACP3, TRAK1, HARS2, FCRL2, SRR, SLC6A12, CCDC69, CILP, FSD2, ABCG5, GRHPR, SLC35A2, SLC25A15, ALDH2, DIO2, RBMY1D, CNOT9, ODAPH, KCNK5, PRKAA2, ETF1, SLC16A4, FOSB, GANAB, CYP2C19, ZIC1, MUSK, CTRL, DPP8, TEP1, ZNF213, IGFLR1, ACSS1, PTPA, H4C14, BBS4, WDR5B, DENND5A, ELF2, RPS2, PTPRD, DIO1, METAP1D, MBTD1, DCLK1, PCSK1, MRO, POLDIP3, ELP5, SLC67A2, KLF6, MAP2K6, ATP5F1D, DDN, H2BC7, ZNF230, DDR1, ATP8A2, RPL7L1, TSPYL5, KDELR3, TSPAN11, IGFBP3, USP9X, C1S, PIK3R1, NDC1, THADA, SLC13A3, GPR161, ACSF2, CNKSR3, CCR2, CHRND, VPS45, SLC25A47, CD27, NCMAP, GABRA1, TP53, BRME1, PATJ, SYNRG, AKAP12, UBXN1, NFATC3, GCLC, GATAD2B, ZEB1, NSUN2, NR2F2, SLC13A2, TRIM36, RASIP1, UCP3, ACO1, ATXN1L, SLC25A44, NOLC1, PSKH1, SAE1, STON2, SLC51A, ALDH1A2, SIRT5, RPAIN, RAD51AP1, ADCY7, JDP2, SYT4, TPM3, COG1, LCA5L, ASB13, RUNDC3B, PRXL2C, C19orf12, PTDSS1, RAB3B, ARMC1, CUZD1, STK32A, NLGN4X, HSPB6, CPM, SH2D6, NDUFAF4, METTL17, XKR8, IFIT5, LRRC7, DDX25, PCDHGA3, FCGR2A, DCAF13, PLPP6, FADD, NREP, PPP2R2B, ITPRIPL2, ZNF142, KDM3A, RPAP2, PDCD4, NF1, SGCE, PHGDH, MASP1, GAA, TEK, PLD4, RBMY1A1, TRIM56, PSMF1, TMUB2, SRD5A2, ATF6, RARB, LTA4H, ZFP90, ADAT3, ABCA10, TRIM25, DDIAS, TAF5L, GLT1D1, MYB, HOGA1, ESCO1, TBC1D31, RNF14, RABEPK, TMEM35A, CUL2, NETO2, CEP68, UST, ANKFY1, BACE2, TNFRSF1B, TOP6BL, SHISA4, PNP, RNF2, SACK1A, ARHGAP15, ARPP21, POU5F1B, VTA1, SMC3, DOCK4, COG8, BROX, CYP8B1, SLC25A39, CYTH3, XYLB, RGL3, BCL2L11, IRAK2, TTC1, SEC31B, AADACL2, PCDHGA11, MRPL27, OR9K2, RPS3, ZNF671, SKP1, ENSA, ABCC1, FADS1, UBE3D, CBY1, C1QL4, RIIAD1, LY6G5B, RACGAP1, CCNC, B9D1, NLN, CTSD, PELP1, SRGAP2, ZNF446, ATG9A, CBX2, SLC35G5, HPSE2, SAMD7, ARNT, ENPP1, DDX20, PDAP1, EHD1, ST8SIA4, ZNF793, TTC31, DCD, GABRB3, MAGI3, KDSR, PDF, OR2AT4, CCNJ, EPS15L1, RDH16, RBM48, LZTR1, ITPRIP, NR3C2, SCN3A, PFKM, C15orf62, KLHL15, ZNF611, ACSL4, ALDH7A1, CYP4A22, METTL2B, ABCC5, KLF17, H4C15, BIN3, RPRM, LNPK, SLC39A10, LDLR, CDKN1B, ZNF324, ELOVL3, LMF1, NRG3, DYNC2H1, ATAD2B, STXBP4, TEF, TTC27, CNR2, ADH6, GCSH, DDI1, SLC16A10, FAM180B, AASDH, SMAD2, IFI16, EZH1, CCDC88C, NGRN, RHOH, SHANK2, HTN3, APEH, CNOT10, PDE1C, TRIM72, CD247, BOLA2, AREL1, SLC48A1, GOLM2, PIP4P2, CGA, RHEX, RETREG3, WDR17, DDX3Y, RASA3, RNF217, SDSL, LTC4S, CNOT7, TBC1D16, PSMC1, ARHGEF28, VAPA, TDRD3, PDP1, SEC22B, ACKR5, PARP16, TRPC5, FOXL2NB, UMPS, CALCR, RIC1, ACSL6, MBD5, INAFM2, TSC22D2, TMOD3, GEN1, ME2, TBPL1

Column: mmc7.xlsx-MD12_vs_MD-R-Symbol
Genes (524): KLF17, ITPRIPL2, NLGN4X, COG1, TRPC4, DDX3Y, RNF14, BCL2L15, LZTR1, ITSN2, PELP1, CCDC30, GRAP, USP9X, C15orf62, TRDMT1, CD247, CCDC69, SH3PXD2B, ALDH1A2, SRD5A2, CHURC1, IRGQ, SV2B, SCN3A, NUP93, ETF1, FCGR2A, CNOT7, IRF8, ITGB1BP1, CNKSR3, GEMIN7, MALT1, ZNF793, ATG9A, RPAP2, CPM, GOLM2, MASP1, SDSL, NETO2, RUNDC3B, H4C14, BAAT, MYO5B, CDKL2, ALG13, ZEB1, CCR2, AADACL2, AREL1, SRR, LRRC7, TEP1, IFNA8, SLC13A3, ACKR5, PLPP6, C19orf12, SEC31B, CBLB, JDP2, RETREG3, PIP4P2, CRYGN, RNF2, DYNC2H1, SLC13A2, NFATC3, CHRND, SACK1F, NRG3, TRAK1, CYTH2, CCNJ, FADS1, NR2F2, ELP5, CELF1, PSKH1, BBS4, PLA2G2D, DDI1, SHISA4, ST8SIA4, MRO, CTRL, TTC6, SCYL1, TNFRSF1B, PAX5, WDR17, DENND5A, DPP8, OR56A1, KCNJ3, PTPRD, ARSB, SCOC, SLC35A2, FOSB, NF1, CALCR, GCSH, MYB, SLC25A47, UMPS, NDUFAF4, NRXN3, VPS45, TMEM35A, RNF217, RABEPK, VPS13B, TMOD3, GEN1, TECTB, RIIAD1, BCL2L11, PLEKHG4B, GTF2IRD2B, ZFP90, STK38L, FCRL2, BORCS8-MEF2B, NREP, DDX20, CNR2, PAPOLG, STXBP4, SLC67A2, PTCH1, CEP68, PTPA, SAP30BP, DNAJA3, IGFBP3, TTC31, PSAPL1, DDIAS, RBMY1B, C1S, UBXN1, NR1D2, PLAAT1, LTC4S, SKP1, ARHGAP15, PSMC1, SAP30L, PHGDH, PDF, CFAP119, ALDH7A1, CNBD2, PLD4, TOP6BL, RBMY1D, RGP1, FAM167A, PRKAA2, PDE1C, SIRT5, DPP10, SPATA2L, RBMY1E, PIK3R1, DDX46, SLC51A, RGL3, MAP2K1, FNDC3A, ENPP1, LNPK, SMC3, NOLC1, KDELR3, ABCC1, RPAIN, NDC1, CTSD, IFIT5, UGGT1, ZNF671, SHANK2, ROPN1, SGK2, UQCC6, LIPG, ACP3, UGT1A4, DCAF13, SAE1, DCLK1, BLNK, NRXN1, MGAT4D, NSFL1C, AMN1, PSMF1, LY6G5B, TRIM56, CUZD1, TTC1, CCNC, ADCY7, PAQR3, CGA, HARS2, CUL2, MBD6, ZNF142, CREB3L2, NME6, PARP11, MBNL3, ELOVL3, PPP2R2D, ACO1, BOLA2, SLC39A10, UBE3D, WDR5B, LDLR, FUT3, THUMPD1, TEK, TSPYL5, ZNF317, COX10, APC, APH1B, RDH16, C1QL4, ZIC1, TBC1D16, IQCF6, STK32A, THADA, BDH1, PDCD4, OTULINL, QKI, SLC1A2, BROX, METTL15, ZFAND1, RASA3, MRPL27, RASIP1, ARPP21, ELF2, FTO, ZW10, HOGA1, WNT7A, ASB13, KLK12, NGRN, DIO1, DMPK, CYP4A22, CPEB1, TRIB1, ABAT, ZNF446, VTA1, BLOC1S6, EZH1, BIN3, ACSS1, DDAH2, CILP, TEF, TBP, ZNF611, HSPB6, POGLUT3, PLEKHA1, PCDHGA3, FADD, SLC48A1, ZNF213, MYPN, SYNRG, XYLB, SGCE, TMEM234, CNOT9, DCD, GCLC, ACSL6, RPL13A, ACSL4, EPS15L1, TTC27, ZNF385C, PHETA2, TRPC5, RPS3, PPP2R2B, PCDHGA11, SNX17, CNOT6L, HPSE2, TSPAN11, CYTH3, SLC25A39, RACGAP1, SACK1A, ADAT3, CBY1, H4C15, FSD2, RARB, ARMC1, SEC22B, GABRA1, PTDSS1, DOCK4, SMUG1, ATP5F1D, METTL2B, GAN, IL2RA, VAPA, ATAD2B, TP53, TRNAU1AP, ATR, KLHL15, RPS2, FOXL1, RBPMS2, LY6E, MEF2B, CAMK4, HOMER2, RHEX, INHBE, APEH, MUSK, CUL5, LTA4H, SLC10A1, ADH6, KLF6, SLC16A4, HADH, CYP19A1, PPM1A, ECHDC1, ZNF230, SPATS1, UST, SLC25A15, VTI1A, NCMAP, SH2D6, ITPRIP, ALDH2, GPR161, USP13, PRXL2C, MPIG6B, RCAN1, GAS2L3, TC2N, ODAPH, NSUN2, ARHGEF28, EHF, DPY19L2, METTL17, DDX25, MBD5, PGAP2, MTURN, WASHC2A, IGFLR1, KCNB1, INAFM2, RBM48, TRIM36, UCP3, POLDIP3, NME4, STON2, CBLC, ESCO1, ATXN1L, DDR1, ATP8A2, CBX2, RAB3B, SLC35G5, PFKM, FAM180B, CYP4F22, POU5F1B, KLRD1, TAF5L, PNP, KDSR, STON1, VLDLR, NLN, SEC14L4, RECQL5, PCSK1, B3GAT2, ZNF324, RBMY1A1, PDP1, OR9K2, COG8, FKBP14, NR3C2, CD27, LHFPL1, SLC6A12, KCNK5, HILPDA, GLT1D1, GRHPR, SAXO1, SMIM35, RAD51AP1, RORC, ZFYVE9, ATF6, ENSA, MRLN, KDM3A, ANKFY1, ZNF335, TBC1D31, SUN2, MAP2K6, CCDC88C, BOLA2-SMG1P6, RPRM, CYP2C19, SRGAP2, GMIP, TPM3, TRIM72, EHD1, GNAI3, LMF1, ABCC5, TMED7, TDRD3, FOXL2NB, TMUB2, THAP8, PARP16, AKAP12, MAGI3, XKR8, SYT4, ANXA4, TSC22D2, NUP54, DMRT2, GABRB3, CDKN1B, METAP1D, DIO2, PDIA3, ME2, NET1, METAP1, NCAPG, IRAK2, GLS2, HTN3, EIF4B, CNOT10, SEMA3G, MBTD1, BACE2, IFI16, KCNJ1, ARNT, ITPKC, SMAD2, GPATCH2L, ACSF2, TRPM3, AGO1, LCA5L, RPL7L1, SOCS6, RIC1, TBPL1, DDN, ABCA10, WT1, SLC16A10, CYP8B1, PATJ, GAA, LVRN, TRIM25, KIAA0586, SMAD9, TRAPPC11, SLC25A44, OR2AT4, PIGZ, B9D1, AGBL1, AASDH, ITM2B, ABCG5, SAMD7, GATAD2B, RHOH, PDAP1, BRME1, GZMB, GANAB

Column: mmc7.xlsx-SD22_vs_SD-R-Gene_ID; mmc7.xlsx-SD22_vs_SD-R-Symbol
Genes (464): SYNPO2, UBE2W, LTAP1, ZEB2, PPFIBP1, OTUD7B, TMED2, SLC25A26, DDHD1, UBE2H, TTC14, SLC35A2, NDUFV2, BCCIP, LRRC75A, VDAC3, NAALADL2, CDC73, LMO2, TBCEL, ATP6V1H, MKRN3, NFKB1, AIPL1, SSX2IP, INPP4B, BMF, PLGLB1, MTURN, SDHAF1, POP4, CA10, MGST2, MTMR14, C21orf91, SF3B3, TSTD2, TPM3, KLHL15, USP15, PCDHB1, CASP10, SERINC5, VAMP1, PCYT1B, PAK2, LAPTM4B, VLDLR, FPGT-TNNI3K, EEIG2, PAPOLA, KAT6B, XPR1, FAM171A1, IGF1, EHMT1, TWSG1, FKBP5, RGPD1, ARL5B, BLTP3A, EGR3, CCDC92, MAL, ATMIN, KCNK13, FBXO44, GALNTL6, DIPK2A, UTP11, SPTBN1, NXF1, LRRC1, DNAJC16, C1orf198, NR4A2, BCO2, DERL1, EREG, SERBP1, THTPA, CSF2RB, IGSF11, FAM20A, STON2, PSMD5, DEPDC5, FOXN1, SH3GLB1, MYO9A, TLCD4, CNRIP1, CEP95, ZCCHC8, CTSB, RNF227, CERS5, GEN1, DOLPP1, ENY2, DLX3, GLB1L, MRS2, SH3GL3, ZNF112, DNAJB14, PRRG4, MAJIN, EMCN, TSPAN2, MGAT5, NSD3, FBXO9, CNNM1, SMCR8, TOP2B, DDO, SRA1, NOL4, TRAPPC2, FAM131A, FBN1, BCL2L11, BTBD8, SLC28A3, ZHX1, RAB18, AKR7L, PEX26, HTR4, NAV3, RBMX, GANAB, DENND1B, EDAR, CPNE8, PDGFRA, RAB3B, LRIT3, LBR, MKX, BRIP1, RGR, IQCH, TMX2, DMKN, ARHGEF12, BAG2, C2orf68, SLC35A3, DCLK1, AK3, PARP15, TMEM238L, TMEM220, GOLM2, ABCF3, SIN3A, CCDC127, MAGOHB, UBE2K, LIMD2, KLK2, URI1, DBT, APLNR, CHRNA7, LARGE2, UNK, FANCD2, OR6N2, SLC25A40, ZNF280B, LYRM7, SFT2D2, ATXN7L3B, TPP1, LOC102723475, ATP12A, CELF2, GINM1, UBE4A, SKA3, CHRFAM7A, SORD, REEP1, FBXO48, PTPN4, PLSCR4, PRRG3, POLR2E, DPF2, OSBPL6, NFYA, HSBP1, UBE2N, SMAD2, DNMT3B, SYNDIG1L, CASQ1, ANAPC16, KLHL2, MEI4, MCC, MRAS, HNRNPH3, CLIC4, MAN2B2, ACOXL, RBFOX1, EYA3, ATP7A, NCSTN, SLC29A2, PCDH15, GABRP, RIC1, CEP83, SRGAP2C, GPR137B, RUNX1, ETHE1, RWDD2A, NME1, SOS1, FLVCR1, GEMIN6, DCUN1D4, CALCOCO1, DPF3, CLCN5, USP25, RAB30, CDH13, NEGR1, LGALS8, TLNRD1, NDRG3, SLC2A12, PELI2, TSPAN14, GATAD2B, ZNF230, LMO4, PDE1C, WASHC4, GEMIN7, GUCY1B1, NCOA2, MPV17L, TRDMT1, MAPKBP1, ZSCAN26, H1-7, CYP11B2, ITGB1, DENND3, PPP1R2, RHEX, FBXO22, ATP13A4, SLC35D1, DHX35, SCUBE3, EPB41L4A, RUNDC3B, RSPO2, RBM8A, CCNC, PPP6C, AGO2, ATPAF2, IFT56, ATP8B4, BACH2, FLII, NEDD4, PPIL1, PAG1, ACAP2, ARPP19, NASP, CACUL1, RPS6KA5, TSPAN9, NSD1, MYEF2, FERRY3, RNF130, NF1, PABPC4, RYBP, FIBIN, STAT3, PGM3, PM20D2, FGFR1OP2, BICRAL, STRIP2, LAMTOR3, CSNK2A1, HOXB5, PXMP4, CDC42BPA, NCMAP, MUL1, TBX3, ACVR2B, CDCA4, ZNF527, DTWD2, NUDCD1, SEL1L, SMIM11, ABI2, GNAI3, CBFA2T2, NETO2, SLC25A21, PLCB2, OR4S2, CNTNAP1, SNTG1, ZBTB35, PRKAA2, C11orf87, GLCE, SUPT3H, LHFPL5, CHP1, LY75, LHX9, ATG16L1, IDH3A, RDH10, KCNK10, BTBD3, SHISA9, RBM33, PITPNB, KCNE3, DRC4, PTPRB, RMND5A, CPS1, DENND6A, TLCD4-RWDD3, TCAF2, HMG20B, BRK1, DCP2, NID1, SCIMP, VWC2, CEP68, SFMBT1, BUB3, KIAA1549L, NUP160, SULT1B1, DDX25, TBC1D31, PTPRT, NHSL2, ARL8B, OST4, HPSE2, CDV3, SPRED1, OR2M3, LCOR, ATG12, KCNE1, FAM219B, RMI1, C5orf63, ABCA1, EOGT, OSBPL2, XPNPEP3, AFDN, COCH, BCLAF1, CDH18, PAX9, PPP1R16B, PIGM, PANK3, TNFRSF9, RBM47, AGO4, ARHGAP15, IRAK1BP1, CREB3L2, PRELID1, CDK4, IFNGR1, NOL11, KLHL42, VPS8, CACNB3, ALDH7A1, GSPT1, TPGS2, ZDHHC3, CNOT7, C6orf141, MON2, SNX3, CDAN1, ATXN10, FMN2, METTL15, LAMTOR1, KLRD1, UBOX5, PYROXD1, RNF217, TMEM98, TMEM135, ARL5A, CCR4, HOOK3, UBXN4, PM20D1, SLC25A5, TMEM230, PEX13, FRK, CACNG3, HGF, CNP, COL4A2, HMOX2, ARPIN, ATG14, PDK3, H4C16, OR6C4, CRYZ, TTC28, RASL11B, ILF3, UQCC3, RPL27A, NR3C2, GALNT13, ITK, CAV2, ISL1, SDF2, SLC30A7, MDM2, RIMOC1, SPIN3, ELP4, SERPINA6, SLC16A10, G3BP2, PITPNA, SUSD4, CAMK4, PSMA2, NSUN6

Column: mmc7.xlsx-LTNP_vs_STNP-Gene_ID
Genes (1816): NBPF3, ZC3H12C, VWC2, PAX3, SLC1A2, ZCCHC17, CAMK2A, TP53TG3C, PRKACB, UBE3D, CD22, PAPOLB, MOCS2, CMTM4, HK1, NQO2, MIEF1, CCN1, OR6A2, UBE2I, NEU3, PSMG3, PGM2, TMEM234, LMBR1, GALNT3, OR52A1, WDR75, CPAMD8, FAM180B, NTNG1, WDR35, FKBP6, PRDM4, PDZD7, LTO1, NDUFV2, POFUT4, OXR1, CNKSR3, MCTP2, ACOT13, SF3B1, TMC8, MEF2C, ZNF827, OPN4, ATP13A4, LZTS3, PDXP, SLC6A13, PRADC1, EDDM13, LRATD1, ZNF160, FAM177A1, KLHL18, TEX9, RHOV, KLK13, GUSB, BNC1, MTMR14, SCRN2, HPSE, BAALC, SLC7A6OS, COA8, FKRP, SUCNR1, UGT3A1, ARHGAP23, PNRC1, CNTNAP2, FCRL5, MSI2, STXBP5L, USP30, H2BC9, HLA-DOA, ATCAY, MGMT, FGFR4, NOL11, CEP112, PPP2CB, CEP120, IRAK4, PDGFD, TIA1, SNRNP25, IL6ST, HMCES, LMO2, CHORDC1, HAS1, GTPBP2, SLC6A6, LRRC51, IFIT1, ORC5, ZDHHC3, SYNE1, DDX25, CERT1, ZNF519, PARP6, NFAT5, TAB1, RNF168, PTDSS1, DNAJB14, EPG5, LHFPL5, CEPT1, C9orf85, USP3, FAM53B, MYCL, ATG7, HIPK2, ZNF83, GFOD1, DEDD, SKA3, SLC1A4, TRIM68, HNRNPLL, TFRC, HIPK3, TENT4B, RGPD1, MAFF, ZWINT, PI15, SEMA3A, EXOG, ZNF705A, LMNA, PATJ, CREBZF, MBNL1, BCO2, PCDHAC1, TSTD2, IPO4, STAT3, PAK2, DLST, ZNF655, RGS16, PDPK1, MYF6, SLMAP, ANK1, GNRHR, DLGAP4, ASB11, DLG2, BEND7, MAPKAPK5, CD36, ADH6, DUSP4, RBM39, EFEMP1, PLEKHA1, CCRL2, BCAS1, LRP1, SEL1L, USHBP1, TREM1, TMEM170A, VASP, TPBG, MAPRE2, RAB27B, ACACB, KLHL3, USP44, TRAPPC12, HMGB1, CLDN1, KLK1, PCDHB15, HAS3, SNRPD3, CLN8, THBS1, ASAP3, EXOC5, FGGY, ICE2, ITGA7, FLII, PRDM6, RPUSD1, SOX6, KLHL12, MESD, PSMF1, RALGAPB, ZEB1, NCAPH, KLF17, RYR3, RAB30, LRRC7, FLRT2, MATN2, LAS1L, TMTC4, ACTR1A, NRXN3, GPS2, PCGF5, CCDC69, COL17A1, SRGAP2, EFEMP2, BARX2, CHTOP, TRMT10A, SCG3, SLC1A1, TRMT13, FAM219B, IL18BP, EHMT1, ITPRIPL2, DNAJC12, SLC16A9, POLR3D, FAM178B, SH2D4A, RUSC1, GABRG2, UBE2L6, ELMOD3, ZDHHC24, PNPT1, DEPDC5, NCMAP, KCNJ10, HCAR2, AP5Z1, KLF3, MIMS1, SMIM19, APEH, TEAD1, ZNF442, OR10K2, AOPEP, CDCP1, TRIB1, PPIL6, SSR1, HS1BP3, ZSCAN9, ZNF75A, PDE1A, CANX, CFAP77, USP42, ACOXL, OR4D1, FGF17, CLMP, IER3IP1, RNF181, CCDC170, TCF20, SFT2D2, PTPRT, NFATC3, CNNM4, OSBPL6, SENP3, SRSF12, STMN4, WDR48, ACVR1B, LHFPL6, BFAR, ATF6B, PITPNB, OR52K1, SPTSSA, UBE2R2, TRIM14, CCR6, INSL4, NSRP1, GPR3, MARCHF6, SMYD1, MAP3K13, ENOX2, ZIM2, HSBP1, CA10, OSCAR, GPNMB, SNAP23, DNAJB5, FOXP2, PDLIM5, GINS4, MKLN1, PIAS2, ATPAF2, CCDC25, SFMBT2, CCDC88C, CCL18, TEX14, GPBP1L1, EDEM1, CINP, HSPA12A, PRR23C, AP3M1, ATP7A, UBXN7, WHR1, REEP3, OXNAD1, SNX2, RMDN2, NRG1, SUMF1, SPMIP11, TMEM106A, GDPD2, GLI3, NIPAL3, IST1, DMTF1, MED19, ABI2, PIGT, SLC35G5, SKAP1, KCNJ14, S1PR1, UBXN10, F8, ASRGL1, MED22, LAIR2, NADSYN1, NDUFS8, EPHA5, HDAC3, TAGLN3, GRK2, MFAP3L, TGFBI, ZNF627, LRTM1, LRRK1, ESRRG, ANKRD42, DPPA4, SPATA33, CELSR3, CHRDL1, AKNAD1, ACOT11, ACTR6, MPPE1, FOXL1, PABIR3, HMGA2, SAMD12, SULT1A2, C3orf18, HSPBAP1, SAMD14, CD180, HSPA9, ZC3H12B, RB1CC1, BIN2, DAZAP1, ZSCAN2, CCDC102B, TLCD4-RWDD3, FTSJ3, SLITRK6, STK16, FNDC9, STK32B, OR6N2, FANCD2, STXBP5, PDSS1, SPATA2, ELOVL6, OR10J1, ARHGAP25, GCOM1, GNB1, DSE, OR6B1, FCGR3B, DDHD2, SLC17A1, WNT2B, ATAT1, PPWD1, ADPRM, SLC43A1, KCTD7, STARD9, VPS8, DPY19L2, CALU, SPIB, MPDZ, ENTREP1, DPEP2NB, NDUFB4, SDHA, PKIA, ALDH18A1, IRAG2, NUP93, SMURF1, ADCY3, GMCL2, RRS1, ATP12A, ISLR2, THTPA, MPV17L2, EIF2D, APPL2, TRAF5, POLD3, PDE5A, TCF12, OPTN, AURKA, GMPS, MACF1, RAPGEF5, KIAA1549L, EPB41L3, MMP8, SCUBE3, KCNJ15, ELF4, GABBR1, CAMKK2, TSHR, SEL1L2, RMND5B, CTNNBIP1, BTNL9, PRR20C, NPC1, PNPO, GALNT13, CCR2, USP11, LYRM9, FGFR2, GRB10, TGFBRAP1, RPS29, ST8SIA2, TXNL1, DCANP1, RNF227, TRARG1, PLEKHG7, AHCYL1, DOLPP1, MSC, ABCD2, ADAD2, ACAT1, RAB11FIP4, AQP2, PSAPL1, WIPF2, SH3TC1, TMPRSS11D, FZD10, MPP1, C17orf78, TMEM230, PAQR3, USP10, ADGRG6, DDX31, INF2, DNPH1, SCIMP, DRAXIN, ZFHX2, ZNF215, SCGB2A2, SMIM38, SPRED2, SHE, EMB, DMRT2, KMO, IGFL1, ATRIP, DLG3, SIX1, GPR6, SLC35H1, KLF9, MVP, TMCC2, ATXN10, SMARCD1, HSH2D, COMMD7, CAP2, G0S2, DCUN1D2, GALR1, MRM1, CYP4B1, ANGEL1, GMEB1, MPP2, UCK1, EMC3, SCAP, MPI, BCL7A, SLC2A4, FCER1G, EPB41, CNIH4, LYVE1, SMDT1, SAP130, FRMD4B, ZNF562, MAP4, ANK2, ATG14, CCNG2, SYK, SLFN5, TSPAN17, CCSER1, KCNK13, SULF2, ST3GAL3, CHD2, TLR6, PRELID1, CDAN1, PLD2, ANKMY1, ALDH1A2, SELENOI, POGLUT3, RAB15, NUDT6, SAMD8, DLL4, PIK3CG, CCDC7, SORL1, GOT1, LY6G6F-LY6G6D, PARP9, SUPT6H, TMEM17, LHX5, CA12, SLC7A9, RPL37A, PITX2, SERPINA10, FOCAD, COPZ2, GPR62, DUSP3, RTTN, TXNDC15, SAMHD1, ATP8A1, PREP, MYADML2, EGR3, IRAK3, CSPG4, WDR31, UVRAG, FFAR4, NRF1, DMRT1, FOXO4, TMEM41B, GDPD3, PSMD4, SMPD4, TAPT1, FDFT1, RAD52, RIMBP2, BLTP2, CCDC91, DLG4, CDC42SE1, ADO, TAPBP, TMEM229B, DNAJC13, ERCC2, NKAIN1, TMEM117, HSD17B10, TMEM150C, C1orf115, KAT6A, CYP26C1, CDH12, CDC42EP4, HMG20A, UCN2, KCNAB1, NATD1, ADAP2, IP6K3, RNF7, MMP16, APOA5, SYNE2, CAPN8, ATP11B, GPSM2, KLF7, CCDC30, TPM4, CUL3, SETD3, TUFT1, PDE4DIP, PDE1B, TTC5, CSPP1, ELP2, DNAH2, GOLT1A, SEC22B, UBR1, CRISPLD1, DNAI2, TP53TG3E, PLXDC1, SMARCD2, DCTN6, PRR23D2, SPATA18, INPP4B, AP1B1, LRRC8A, ZRANB2, GREM1, DNAJC18, CPSF4, BSPH1, ARHGAP28, FOXN1, SPATA17, ASIC1, PSMG4, C7orf33, ZC3H12D, MTG2, RETREG3, PCBP2, AGO1, CIMAP1A, DNAH9, GCNT3, TRIM48, BTBD3, P2RX6, PSKH1, ZNF235, MBD5, ATP7B, PHF19, RPS10-NUDT3, ANO4, E2F2, PMAIP1, TNPO2, NUAK2, SMAGP, MIS12, FAM161B, TAF12, FMO2, LARS2, RNF114, AFAP1L1, NMNAT2, PRMT9, LILRB3, ADM, NF1, TRDN, CDK4, ZNF692, EPS8L1, FGF11, HOOK3, ALG11, P4HA1, EEF1AKMT2, TP53TG3, MTARC2, NDUFA9, SSH1, ROR1, TMEM40, SLC7A8, SPINDOC, TACC3, USP15, CHIT1, SLC25A24, SNX16, CD300E, KIF22, CACNB4, F2RL2, TP53TG3D, IDH3A, USP35, DCBLD1, MPPED2, DHX35, LGALS8, SLC25A5, RTP1, FAHD2A, ANGPT4, GNAO1, JADE3, CIT, PTRHD1, SOCS2, ACP5, TRMT2B, ITGA9, CLEC7A, NSD2, UBXN2A, KDM5B, RNF112, KCND3, NSUN4, KPNA5, CDK6, CHML, KIDINS220, XPR1, COL21A1, ZBTB37, TIMP2, PRND, CYB561A3, SP3, CDC40, SEMA7A, SIGMAR1, KLF1, PRPF38A, DERA, SAXO1, PRR20E, LASP1NB, ETV7, MTO1, CIITA, GPR61, SEPTIN14, FTO, STAG3, CRTC3, NAIF1, THG1L, UBAP2L, RHOBTB3, ARHGAP30, EGLN3, SORBS1, PTPRE, CELF4, RC3H2, PIK3CA, CALCOCO1, CCDC150, AP1AR, CIAO3, AP4E1, CYP4F3, CTBP2, MDGA1, SPMAP2, REPS1, CDC42BPA, HDX, TMEM35B, SLC5A12, DYNC1LI2, PSMD13, HTR5A, TECPR1, NHLRC1, ACOX1, NIBAN1, MAPK10, ERLIN1, SEMA5B, MYO15B, PSMD9, SKP1, HGD, SLC44A2, SNU13, MTUS1, SLC12A5, EXOC6B, AKAP5, ZC2HC1C, TOMM20L, VIRMA, CYTH2, ASXL1, LDHC, VCL, TPO, DNAJC27, TSPAN9, MOB3B, BCCIP, ST3GAL1, SEC61A2, SWI5, C22orf39, SAMD3, QKI, CNBD2, MGAT4D, ATP5MC2, NUP58, JAK2, SLC28A3, TLE4, ARPC5, RBM6, CSH2, MTARC1, SNAI2, RASSF5, ZNF230, YTHDF3, NECTIN4, FAM3A, SMARCE1, STARD8, MAPK13, RBP1, FAM234B, SCN8A, ITFG2, GRHL2, GNPAT, ISCA2, C6orf136, BROX, GINS2, H4C16, C11orf58, CSAD, SLC35F2, RNF157, CD302, GPR55, COX4I1, NPHP4, QTRT2, SLC25A30, C4orf50, CCDC117, RRP36, P2RY14, SLC38A1, MYPN, NEGR1, NEUROG3, MED17, JDP2, P4HTM, FREM1, TMEM203, ATM, HERC4, DNMT3A, SRSF8, ORAI3, CTNND1, GPR83, SNAP25, DDB2, ZNF584, PPP2R3C, TRAPPC4, CHST11, GFM1, ST3GAL5, ESYT3, OCIAD2, FGL1, MYOZ1, PIP5K1A, CTC1, STC2, TOMM40L, NKX6-3, SLC28A2, UHMK1, GOLPH3L, BLCAP, LUC7L2, OR5D3, PEX11A, MEGF11, CUTA, RICTOR, XPO4, PEF1, TLR4, TROAP, TRAF1, ASH2L, COMMD1, MATCAP1, SMPX, GATD3, TTYH1, TSNAXIP1, ARHGDIA, YY1AP1, DENND2B, TUBGCP5, DISC1, LRPAP1, GPT2, COG5, SSTR2, DHFR2, BATF2, KCNMB3, OSBPL2, MRS2, MTTP, CBLL1, STEAP3, EEF2KMT, CARD14, TUBA4A, MRNIP, SERPINE2, KIAA1614, CD40, ZNF493, CHD3, NCEH1, SYTL2, TRDMT1, SPEG, PREPL, PROSER3, TANGO2, HARS2, CYP7B1, EIF2B4, HNF1A, TMBIM4, MKKS, CFAP69, RUNX1, CCPG1, EIF4G1, TTC8, HHIP, ZNRF1, C3orf62, HYKK, CMPK2, DRC3, USE1, UROS, CCDC88A, PRXL2B, BLTP3A, TIFAB, FBF1, ARCN1, CCDC198, MAGI2, OR10AG1, ATXN7L3B, FAM219A, ENG, PCGF3, PPIC, HHIPL2, LIG1, IL32, KLF8, ARID1B, LIPG, GALNT9, EDN1, TSPYL5, ASB4, GAN, MAPK3, CERK, FSD1L, MEGF6, BORA, ZNF385C, SLC16A2, SNAI1, PAM, SYNDIG1L, NOVA1, ATP8B4, FAM81B, FAM171A1, GANAB, FSHB, CEP192, MRPL35, SNAI3, TSEN15, NXPH3, CAPRIN2, ATP2B3, CFAP298, DIS3L2, SV2C, L3MBTL2, BMERB1, GAB1, AK2, TMED7-TICAM2, SRGAP2B, NAPG, TBC1D24, CPLX4, COXFA4, QRICH1, KRT80, PLGLB1, OSBPL9, RTN4RL1, SRARP, CCDC125, RNF150, NBN, PLCZ1, WNT10B, SLC26A6, ANO7, DLD, APOL3, YAF2, ARFGEF3, SUCO, PAX1, BTLA, HSPA1B, DENND2C, ACSBG2, BCL2L14, SLC12A8, PCM1, TRPC5, PXYLP1, ASF1B, PUM1, NOSTRIN, MLIP, OR5A2, OR12D3, ABCC3, DNAI7, CDC27, FAM156B, BTBD8, LRRC8C, BBS4, DIO3, PPP1R3G, PRPF3, PDE6B, SGCD, CAMK2G, SMAD2, SCP2, DOCK9, CHRNA7, ESPNL, MGAT5, RNF170, BEST3, DNAJB12, QTRT1, MYCBP, PLB1, STAT2, FAM163B, VWA5B2, TTLL13, DHX40, DCX, NASP, CARMIL1, STX17, SPOCK2, H2BC18, RSAD1, EPHA10, STK17B, PIF1, AP5S1, CACNA2D4, DENND4A, CLPX, TDRKH, HLTF, ANKRD18A, CCDC141, MAGOHB, PAPOLG, HERC6, ELMO2, CYB561D1, PRR20B, SH3GLB2, PJVK, KLK2, F13A1, PSAP, ARRB2, NME4, PDRG1, AIMP1, TRIM56, PHF20L1, OR9G1, ASCC2, MLH3, CREB3, TAF15, RBX1, ZC3HAV1, TRAPPC11, ZC3H15, IQCE, KDR, BMPER, SRGAP2C, FBXO28, FTCD, GRAMD4, PPP2R1B, CLEC12B, ANKMY2, GPD2, PSG6, MCU, CALHM5, SLC22A1, CDKN2AIP, ZFR, UQCC1, CSNK1E, TRIP4, CCR5, PI4KB, NTNG2, SLC12A1, DEUP1, SPG7, LARP6, RNF2, TTLL9, ARK2C, KCNK1, PRKAB1, PVR, NAA40, TCP11, MANBA, NR3C2, KCNE3, RASL12, ARMCX5-GPRASP2, NCDN, ADAR, SLC25A6, ANKRD6, TRUB1, DERL2, LUZP1, TUBD1, LRRC36, CFAP221, XYLT2, DPYSL3, STXBP6, ATP2B4, CERS1, PRR20D, MEFV, RGS20, IFNAR1, TFAP4, TRIP12, FAM241A, GART, MYO9A, COQ8A, RORA, RNF10, ATR, DSC2, PFKFB4, UMAD1, ZDHHC5, SCD5, CYP19A1, MATCAP2, FBXL17, CBLB, ASB16, PTPRU, BET1L, CERKL, LYRM4, PIK3C2G, POLR2M, MALT1, FGF19, ZNF425, DUSP22, DECR1, GSTCD, ANKS6, ZNF337, ZDHHC23, FCRL4, PSMD12, CYP2C8, FAM110C, SLC27A1, CTSS, PPP1R16B, NOM1, CA4, POLR3F, DDTL, DUSP16, ARL5A, ACTMAP, TUFM, C19orf25, CES3, LRRC32, EYA1, CHRM5, ABCC5, SYP, GRM4, ACTN1, ABCC2, BTAF1, INTS6, KIAA0586, NUDT16, PLD4, OR4K2, TUBG1, DCLK3, FXN, BBC3, SLC50A1, CGGBP1, STK24, RAD50, CHD1L, STYK1, SNX25, FAHD2B, GOSR1, HHAT, ATG4D, FBXO3, PARPBP, AEBP1, EIF2B1, TMEM53, PTCH1, VPS26A, ERAP2, NABP1, TMEM98, DNAJC4, TRPM8, B3GALNT1, DCUN1D3, ZNF559, NIPAL1, WNK3, MYEF2, ZFYVE26, NDP, ZNF507, PLCG1, FAAP20, ABCD4, RBM46, CCDC127, ACRBP, TMEM143, PHLDB2, BAP1, ALAD, NRP2, SHROOM3, ARRDC3, MAPKBP1, VTI1A, MRPS11, TIMM50, PCNX2, PLCB1, DONSON, UNC5C, AVIL, PTPRD, CYBRD1, ZBTB46, IVD, DDX56, SGCZ, ALDH5A1, PRPSAP2, C1RL, PRR23E, MEST, RRN3, CDHR1, BEST1, SETMAR, PTGES, COG3, ZNF264, EHD3, PDE1C, B3GNT7, HOXB13, ARIH2, GLUL, RETSAT, ZNF783, LIMA1, NLE1, MAPK9, LOXL3, SEZ6L, IRX1, ACSM2B, NTRK2, IL10RB, CEP70, DSTYK, NUDT2, FAM156A, KATNAL1, PARP8, NOTCH2NLA, ABCA3, SMTNL2, KALRN, CHFR, HTR7, TIGD3, PPP1R3E, GET3, SIPA1L2, WBP1L, GNA13, EPHB1, SF3B5, SHISA9, FAM220A, BCL7B, FGF12, TLDC2, MED1, PAN3, RAB8A, SLC39A9, PPP4R3B, NLGN4X, CACFD1, SLC48A1, MCCC1, ZNF585B, HEATR1, RNF215, SEPSECS, KLHL42, SOX7, ZNF561, NCAM1, ST6GAL1, SFI1, RALGAPA2, DYRK1B, MRPS18B, MPZ, ALG13, OVOL1, SDHAF4, UBAP1L, GPR180, DNAJC24, RAPGEFL1, BRINP1, AHSA1, DNAJB1, DENND5A, PGPEP1, FGF14, RHBDL3, KIAA1328, LRATD2, CNDP1, CACNB2, PI4K2A, KLHL4, COA3, CACUL1, RAF1, RXRA, WSB2, SLC46A1, CBFB, DRGX, ABCG8, PAQR4, MNAT1, SBDS, PPCS, PSMB2, SOST, IDS, GNB5, STX3, TGIF2LY, CREM, IGF2BP1, FAM78A, RGS8, TRIB3, TMEM170B, OR8G1, MOGS, TRIML2, RBBP9, HAPSTR1, FNDC3B, CLNK, NBPF1, SMIM10L3, SLC7A6, OPRM1, LCA5L, OR2I1, IGF2BP3, NUP62CL, PARL, NRXN1, CST2, ALDOB, SLC35A2, HERC3, ATG9A, SULT1A1, E2F3, EDAR, C10orf71, POLE, FBXO40, ACBD6, CST5, PLEKHD1, PKNOX2, FANCA, POU2F1, ZNF33B, HCAR3, THUMPD1, NR5A1, TRMT61A, ZSWIM1, ALDH2, RFX2, CASQ1, TP53TG3F, CDK20, PIK3C3, PCLO, SLA, PRTFDC1, VDR, LMNB1, PCCA, GPRASP3, NLGN4Y, PRR23D1, DLG5, PLEKHA8, CYRIB, CDH2, FARSB, ACADSB, CIMIP6, MAGEB3, MEX3C, REV3L, CSNK1A1, SOHLH1, FAM78B, DMKN, ATG16L2, EEIG1, DAZAP2, SUB1, COL13A1, RTF2, TMEM38B, ADCK2, PALS1, DLX1, FBXO22, LARP4, STK26, TBL3, ZNF586, PARP11, ELAC1, BTN1A1, AKR1C1, USP38, GRIPAP1, SCOC, RUNX1T1, PCYT1A, NEK11, CDK2AP1, NYX, ZNF544, HR, OR56A4, MYO1G, GOLM1, PMFBP1, ANKRD11, DEDD2, FLI1, MED13L, MTMR3, PGLYRP4, TNN, FCAMR, CCDC137, CLTC, SRSF10, ZNF208, RPS23, RAB36, SNAP29, NUP50, OR8K3, CFAP36, MAPK8, TADA1, GARIN2, TMEM25, EEF1AKMT3, ZNF500, DHDDS, RDX, LLPH, TMEM167B, MIP, PAK5, MPHOSPH9, SPRY3, OR2A25, ME2, PHKA1, RSU1, CCT5, BTF3L4, ACSM2A, PLAC8, SMOC1, SNX19, RNF125, TRAPPC13, GAB3, RAP2A, BNIP3, BMP1, TMEM267, MYLK, FARP1, KIF19, TOP2B, SETD5, POU2F2, SARAF, PLPPR1, TEX35, CDH20, DMAC2, SDC1, PIGF, PRR20A, SLC13A1, MARCHF3, GALC, CADM2, FCGR3A, RAB13, SRD5A3, GLB1L, ZHX1, TRIAP1, OTUB2, TESMIN, STARD4, KIF13B, GPR107, ITM2C, GATC, USF3, PLA2G5, TLCD5, ZNF180, RFFL, ZSWIM7, LYRM7, ACD, CYSLTR2, PEBP1, ZBTB22, KBTBD12, USP37, TP53TG3B, CNPY1, SEPTIN6, GM2A, RASGRP1, NOL4, CPM, RPL37, MRPS27, CENPVL3, ABCG4, PIGL, ENC1, ABCG1, CAPRIN1, SYT6, STAT6, PICALM, SLC4A10, SRA1, MYLK3, RBSN, FAM180A, ESS2, PRMT6, KCNIP2, H2AJ, SSPN, YIPF6, ZNF248, CNTN5, LRRC49, CCDC9B, RAET1E, HEG1, HSD11B1L, GALNS, TMEM132D, RNF217, UBXN4, TTC14, GRIP1, COL14A1, ELF5, CD200, SLC19A3, LOC107983987, SPOP, UBE3B, DCAF4, CNTROB, GMCL1, PNPLA3, CTNNA1, POLR2E, OR2AT4, HYDIN, KDSR, TRIM25, CLEC16A, DCTN1, ZFP28, MAPK1IP1L, UBE2G1, KCNJ11, MSL3, SEC22A, TMEM184A, FBXO36, GZMB, RPS11, CEP41, TNR, TJP3, BEX2, SCN3B, NAA11, MOXD1, KCNC1, NHSL2, NUDT13, ADAMTS6, GMFB, MTURN, DNM1L, GEMIN7, FOXJ3, PIGX, CERS5, PROKR1, ARRDC2, ARNT2, CYP2U1, ARFGAP2, CD82, FLT1, ZDHHC15, MYLK4, KATNB1, GRK7, ZFP90, GPR119, RIC1, AKR7L, RGS14, RAB3D, TAC4, GBGT1, PAQR5, TENT5B, ABCB11, MBP, ZNF426, PEX26, TRAPPC8, MATR3, NT5C1B-RDH14, ORMDL1, RCC1, CYP2C9, EML3, PMPCB, CD4, ADH5, SEZ6, BBS12, SLC10A7, SESN3, PHTF2, ZHX2, OR2T29
